Paper: PMC6312939
Source: Rummagene, which extracts columns of genes from supplementary tables. Genes are given as human symbols even where the study used another organism, and not in the table's order.

Column: or-41-02-0895.nxml--Unnamed_0
Caption: respectively. The top 20 dysregulated lncRNAs and mRNAs are summarized in Tables III and **IV**  Top 20 differentially expressed mRNAs between OSCC and paired adjacent normal tissuesmRNAIL36ATMPRSS11BMALCRNNSPINK7KRT4KRT13FAM3BFAM3DTMPRSS11AKRT78ADH7CLCA4RHCGSERPINB11UPK1A
Genes (16): CSAG3 CXCL11 DNAH17 HOXD11 IFIT2 INHBA MMP1 MMP10 MMP11 MMP12 MMP13 MMP3 MMP7 NLRP7 PTHLH SLCO1B3

Column: or-41-02-0895.nxml--Unnamed_3
Genes (16): ADH7 CLCA4 CRNN FAM3B FAM3D IL36A KRT13 KRT4 KRT78 MAL RHCG SERPINB11 SPINK7 TMPRSS11A TMPRSS11B UPK1A
